Paper: PMC7457273 (part 2 of 2)
Source: Rummagene, which extracts columns of genes from supplementary tables. Genes are given as human symbols even where the study used another organism, and not in the table's order.

Column: 13148_2020_916_MOESM2_ESM.xls-diffgenes_GSE67333_HPC-Symbol
Caption: By comparing transcriptomes of AD patients with normal controls (n = **1**)  Additional file 2: Table S1. ST1_DEG_of_4_brain_reigons.xls
Genes (457): MYO1B TIPE3 H2AC11 IQCC MARVELD3 SETD9 GNG4 HSD3B2 MYBPC1 LAMC2 FBXO32 COXFA4L3 RUMY2 MGAT5B ZIC4 SLC39A12 CCDC57 ENTHD1 IGSF9B TCF21 ID2 CLCF1 SYT10 GABRR2 CUX2 TPH2 CLUL1 C2orf66 TDRD6 ACTR6 CTC1 SLC22A8 CD163L1 STK26 ETV1 DHRS7C NLRP1 IKBKE CXCL5 C9orf43 GULP1 SPATA31A6 SHISA8 MT-ATP8 PEBP4 WNT11 KAZALD1 TDRD9 CFAP95 NABP1 OR1E2 NRP2 ASCL3 ANKLE1 EPHX4 TBX10 CLDN18 HSH2D LOC105371932 ASCL2 C1orf105 RAB3C CCBE1 SFI1 RAB43 APOL4 HAO2 ALDH1A1 C5AR1 MYL3 TRIP6 LOC100996401 SLC7A11 SERPINA1 CYP2A7 CHRNA9 CCND1 TRPC4 TSPYL6 CAPN11 MCU GYS2 PRR29 DNMT3B CACNA2D2 RNASE7 GFAP SPMIP8 C16orf86 RASL11A SCN7A RORB PPM1E TESPA1 ISLR ITPRID1 DSPP DDI1 VCAN PKHD1L1 ACVR1C CACNA1A VEGFD ATP4B LY9 IRX6 DEFB134 CYP2D6 LYPD8 TOE1 TRIM69 RWDD2B COL4A1 HTR3B PLCZ1 ITGBL1 WFDC3 LAX1 ZP1 TCEA3 DDX51 RERG TAPBP ADGRG5 MT-CO3 TAAR5 MEGF11 IGFBPL1 PNPLA3 PROKR2 H2AC17 GSG1L2 S100A2 RAB37 PEAK3 INSM2 SEC31B ABRACL UVSSA TMCO2 PRKG2 FGF13 KCNT2 H2AC4 OXT AGT TIAM2 SMIM17 DKK1 SYTL5 RFPL3 WSCD2 NUGGC CFAP107 SLC1A7 POLR2M ADRA1D ELOVL4 DAXX IFNA21 OR8D4 CLEC4F ESRRB TEX29 TMTC1 IGFBP3 PRSS8 MAT2A NBPF9 VGLL3 TAC1 SPIC BCHE CXCR5 SCNM1 BPGM PHYH PRR14 COL25A1 SLC37A1 PGBD2 NOX3 TRIB1 OASL MLLT6 REC8 INO80B ETFRF1 SAA1 CIITA C1D TMEM71 PTX3 DHRS9 AKAIN1 SCG2 ZNF215 SLC26A2 PRND GPR101 LAYN FGF18 NLRP6 ZNF300 SLC27A2 FAM110A CLDN4 TLR10 SMLR1 EGFR RNASE2 DPYS OR4D5 H2BC11 TMEM174 OR14I1 ACOD1 NRIP3 IFITM1 ERICH2 GPR149 PDE10A EPB41L4B A1CF COL7A1 BANK1 SCLY GPNMB PLAC1 SPX CXorf58 KHDC3L CLEC4G ANKRD24 NEURL1B TFAP2E IGFBP4 KCNAB1 MYL7 GTF2IRD2B PLS1 FTCDNL1 MSC RHO H4C2 CALHM6 CCDC178 WDR97 C11orf97 TBR1 RNASE13 POU6F2 STRIP2 HYKK LUM NPIPB9 NGEF PILRA AP3S2 TMEM184A UBE2C FGF10 LBH ROPN1B BMP2 DAPP1 SPRY4 PPP1R1A SERPINE1 CCDC110 TEX101 PEX39 CEP290 C2orf15 RANBP17 TRHR PRKAG3 C20orf144 SERPINB3 RNF183 MAS1 GPR12 HLA-DQA1 POSTN LMCD1 ITGA4 LOXL3 FSTL4 APOE VIM ACKR3 CSGALNACT1 VTN SLC24A4 CTSC SPINT1 ECRG4 SATB2 KLHL38 BMP3 RNF224 DACH1 RRM2 MXRA5 IL31 EDA2R RHEX SPATA9 MT-CO2 PDZRN3 PAQR9 ITGAX CCDC54 PLP2 LXN GREM2 MMP24OS DIAPH2 COL21A1 OXTR TEKTIP1 CLEC12A CRYGB APLN TRABD2A CCR4 DDI2 KCNH7 HS6ST3 CLEC6A S100A5 FREM3 ZNF714 HYCC1 SLC35D3 SPINK13 MAPK12 FANCG PIDD1 TGM1 ACOT11 SNTG2 AFF2 HTRA3 ZNF440 EMB HTR7 KCNS3 OR2F2 FMN1 CALN1 GPR22 ST8SIA2 SERTM1 ADRB3 STBD1 ADAMTS6 FBXL13 TXNDC17 KIT MYBPC3 CLRN3 MMP1 KIF25 CTXND1 LUZP2 NPB ACP4 WBP2NL MLIP SEC16B HCAR1 ACP5 PIP5K1B SNX20 CLMP LOC105377805 BFSP2 CALB1 SULT1C2 MT-CO1 OR10A5 DNAJC5G SP7 FCGR3A GYPC DCC METTL24 OR9Q1 FCN2 ZAR1L IFNLR1 SULT2B1 IL4I1 IGFBP2 NRG1 MME BRME1 GINS2 GPR160 GRK3 HAP1 TMEM216 DAW1 CD58 CDCA8 HTR4 GPC3 CPA4 CCDC3 POU3F4 IL17RE GPR3 ENPP3 LRRK1 PLAC8 PBX2 POLR3G TTC12 FNDC1 EEF1E1 SYT15 UBASH3B THSD4 MRAP FAM163B ISL1 DBX1 DLGAP5 TMEM37 PLXNB2 DNAH6 CIMIP7 CCDC71L STC1 AIFM3 CCDC40 MRGPRX3 JAK3 IGFBP7 LYNX1 CLDN10 NFAM1 GFUS SIT1 RGS6 EIF3CL PRRT4 CSTA GMNC FABP6 CARTPT LIPC GIMAP7 RIBC1 NUTM2B GJA1

Column: 13148_2020_916_MOESM2_ESM.xls-diffgenes_GSE53697_PFC-Symbol
Caption: By comparing transcriptomes of AD patients with normal controls (n = **1**)  Additional file 2: Table S1. ST1_DEG_of_4_brain_reigons.xls
Genes (197): PTPRK SEPTIN4 PAX2 MOG SCD IL1A SMN1 MAOB GAPT CERS3 MTHFS RPH3AL UGT8 NMRK2 GYS2 TEX13C SIRPG CCL17 HS3ST3A1 HAO1 COL13A1 BSPH1 TCF19 COX7B2 CSRP3 LOC105377805 TAAR6 PLP1 EVI2A GC CNTF PGLYRP4 ALLC EDDM3A VWA3B ORM1 WNT6 COL4A5 MAP3K15 PRSS41 SP7 STMND1 SSPN OR51I1 NTS C21orf91 C1QTNF3 SPINK13 OR2A42 ASCL3 ALPK2 TREML1 OVOL2 NTF3 GSTM5 HYPK OLFM4 CCL2 ACOD1 ANOS1 WFDC10A GOLGA6L4 LRAT CCDC185 LIPA SPATA12 WDR49 LPAR4 ASZ1 HFE CAGE1 LIX1 HBZ RAB17 WNT10A IL13 MUC16 ANGPT1 AKR1B15 EPB42 TMEM255A GPR142 PAX9 TGM4 RHCE CPXM1 FNDC11 MICA CSN1S1 TNC CNR2 CCDC27 H2AP TMEM144 TUBA3C OCSTAMP PXT1 LGALS12 RSPH10B2 RPA4 AQP1 CLIC4 MEFV NMUR1 ZP4 NAALADL1 GOLGA8R HSFX1 ANKRD2 NT5DC4 EDA2R TNFRSF13B ADH6 RASL12 CLDND1 CIMIP2B POTEH HEPACAM2 TGM5 PIRT CPA3 RCVRN OR1C1 RGS21 OR52N5 OR2T11 CD44 SLC22A8 COL11A1 IL11 AQP4 IL13RA1 DEFB112 CLCA2 APLNR PNLIPRP3 MGAM ABCA13 ABCC9 OR13F1 VGLL2 GMPR SPINK9 ADGRE1 FSHR CALML3 GPR152 GFRAL UMODL1 SHD OR1A1 UBL4B CCDC80 JSRP1 PROSER2 PGLYRP3 C3orf22 MC3R PADI4 UPB1 CX3CR1 CRISPLD1 HOXB7 CD177 C5AR2 LIMS4 LOC102724877 GSX1 ACSM6 GFAP LRRC53 MYBPC2 ADGRG4 TNNT1 OPN1SW OR51M1 CYP11A1 PF4 C4A OR6T1 MEIS3 MYOZ1 PALM2AKAP2 RNF183 KCNE1 LIPF DIO3 HLA-F PPP1R11 OLR1 POLR1H OR51B6 SLC44A1 NR5A1 C13orf42 CD109 AKAP19

Column: 13148_2020_916_MOESM2_ESM.xls-diffgenes_GSE104704_TLE-Symbol
Caption: By comparing transcriptomes of AD patients with normal controls (n = **1**)  Additional file 2: Table S1. ST1_DEG_of_4_brain_reigons.xls
Genes (1385): TRAIP FHAD1 CATSPERG SAA2 NLRP3 RASA4 TPX2 F8 SLC47A2 CHRM1 PDE10A PRRC2A HES1 MAN2A1 ANXA6 NUP37 XRCC3 HVCN1 FAM217A LHB ABCD2 DDIT4L CFAP263 FAM209B HPGD GCNA LRATD2 TRIM74 PLCG1 CBY3 CAMK1G PKMYT1 LRRC20 CEACAM16 CTNS ASS1 ABTB2 MDK NXPE4 IRX5 FABP1 ASPRV1 ZC3H12C FOXO4 MYBL2 ACSL6 TMEM45A MC2R MND1 ANLN CCDC9B MAP7D2 RBPMS2 RAB42 CDC26 CROCC CDK11A CPQ KIAA0930 WHRN CFAP57 KCNJ10 PTGIR PYDC2 ITGA11 ARL4D NEFM OR1Q1 CKM RFX6 ETV4 TAGLN3 YIPF7 NME1 PRSS35 ETV7 UBXN10 ACACB HMGB3 CASP12 ARRDC2 GAREM2 CERS1 STK32A FJX1 WNT1 PLXNB1 SHD KIF4A MYLK3 ALB NAPSA GOLGA8H KLF15 SEZ6L2 LYG1 ADRA1D GPRASP1 HIGD1C PCED1B AP1S1 F2 LRRC46 THRSP GEM OR2S2 CALM3 IPCEF1 TMEM265 SMKR1 VDR RTF1 SPP1 NAIP ROBO2 CPXM1 ALDOC MCMDC2 DRC12 SLC38A2 RND1 EGR1 ADGRD2 ADAT3 CFAP221 CDK18 DUXB SIGLEC16 TWIST1 CD38 SERPINF1 GNRH1 CILP DNAJB6 CITED1 RBM14 CA2 MGARP CHST3 ADAMTS3 ENKUR CCDC78 RSKR CACNG8 SUN3 C6orf118 TUBB2A ATP2A1 FIGLA FHL2 MYL4 SYT1 ZNF814 GJA5 DNASE1L2 PLAAT2 NGEF SLC30A3 RBL1 ZNF215 ANKRD40 PRSS27 CHML CIMAP2 ARMCX5 NPW UROC1 PDE1B SLCO4A1 TRIP10 GRHL2 RCC1 ESRRB ANGPTL8 IGLL5 CLDN9 ST8SIA2 CLEC3B OR5D18 QRICH2 SLC7A9 RBM3 KIF1C MRC1 ABCG1 C11orf21 SNCG ALG14 ARK2C HHLA2 SELE CXCL11 BCL2L14 ANXA9 HINT2 PTPN3 PHF24 H1-1 SCG2 PAN2 LIAT1 GBP6 OR1L6 RP1L1 EGR4 CD248 FGF9 ZDHHC11B NRGN SGCA ZG16B HDC UBE2NL PPP1R2 PCDHGC5 C8orf89 ODAPH DPEP3 ICA1 RBFOX1 UCKL1 GNG3 FAM47C AKR1B10 ZNF488 EFNA3 SLC32A1 VSTM2L GABRA1 SLFNL1 WFDC10A SELP ANKRD37 PNMA6F BEX3 PPP1R14C PPP1R11 COLEC10 ADORA2A PLEKHB1 IFNL1 NELL1 HSPB7 TAC3 ASB16 PPP1R2B SELENOP MSGN1 FOXJ1 LDB2 SAMD11 IL1A CLEC4F MDH1 KIF23 CHORDC1 TGFBR3L DYDC2 FOXC2 ANAPC16 SLC6A17 C8orf48 OTOL1 CCNI2 CACNB1 HCRTR1 LHCGR MAB21L3 ZBBX COL8A2 TRIM54 SASH1 CCDC170 PPEF1 GAL3ST2 HAPLN1 DNAAF8 TDRD5 OR2T8 HEPACAM2 ANKHD1-EIF4EBP3 IL12A MS4A14 TCP11 EFCAB3 STBD1 COL24A1 C1QL3 SYCE1 MUC5AC RDH12 DLX4 GJD3 PSG8 CLDN14 DHFR MYH8 ADAM33 RGCC WFDC13 TAC1 PARPBP UNC13A EXOC3L1 IQGAP3 PAH CASC3 LAMA5 HPCA ADAD2 GNG14 GALR1 CCR3 MPV17L2 FCER2 KCNS1 SERPINE2 GJB5 HOPX KIF2B APOBEC3G INSM2 LOC100996598 CCDC89 JAKMIP3 DRD2 C9orf153 SYTL2 RTEL1 ZNF577 ZNF664-RFLNA BICDL2 PRRT1B ENPEP STEAP3 WASHC1 CCP110 RNF222 NINL CYP26B1 OR2D2 KHDC3L DLGAP2 JADE3 CISH WSCD1 VEZF1 PNOC USP17L2 TH RGS7 FATE1 ESPNL PPL HAMP WDR88 AJUBA EVA1A CHRM4 SPDYA SH2D7 TPBGL SMIM24 IFITM1 GUCY1B1 NMU SPACDR ELMOD1 CCDC184 FANCB PNMA6A LRRC1 CBLN4 CDK2AP1 HTR3B ITPKB ZNF878 RNASEH2C JMJD6 OTOGL MLIP ZNF750 SLC6A5 SPINT1 TTLL9 RRM2 LRRC3B CRYBA2 ATOH8 GBX1 UCP1 SNRNP48 ANKRD23 NFKBIA NUDT18 FAM151A SCN11A PINLYP RAPGEF3 CDRT15 SMO PLOD1 TBX6 TRIM69 LPO AMIGO2 ATP12A ZFHX2 NMNAT2 CAPZA3 GZMH UGT2B17 PSG5 CYP39A1 DMKN OLFML1 CEL PPIAL4C MDH1B NPFF TMEM100 KYAT3 OR2B2 SHROOM1 KRTAP11-1 CD300LG RIIAD1 USP17L8 ZDHHC11 ZNF449 OCA2 SYCE2 ALOX12B FKBP5 CALHM1 KRT5 DYNC2LI1 HES4 RFLNA RIPOR3 C17orf107 DCT TCP11L2 PRF1 POU4F3 COX6A2 CIMIP6 PTX3 EVC2 NUPR1 DCAF4L2 DLD FAM163A MPST GPCPD1 RELB PIDD1 NKG7 KAZALD1 C16orf90 GFRA2 OPTC SPTBN5 MYO18B PVRIG PSMA5 MINDY1 LNX1 CXCL2 FXYD7 NPBWR1 CD244 SBNO2 GPR141 SLC5A3 BZW2 PTGS2 SIRAL2 SMTN ABRA CIMIP5 SYT5 H4C9 ABCA6 SPR HCAR2 FNDC10 QDPR GPR149 RND3 CSRP1 NRSN2 DRGX PLK4 OR6X1 KLRF1 MEF2C KLHL17 SLC22A7 UBLCP1 COX19 GMNC KLHDC7B FBXO16 BTC LTO1 CIDEA TMSB15A LRIT2 VCAM1 RFTN2 EGR3 NRN1 TMEM150C GDF11 NIT2 ZFR2 HYKK GCKR BOK GARIN2 PTPRN OVOL2 PAPOLA GAS2L3 SAMD4A EEF1D ATM EIF3C TCF21 PRRT2 KREMEN2 ETV2 BEST4 DLX1 CCDC42 PAK1 STAR SERPINI1 VWA5B2 TMPRSS4 NEUROD6 GAD1 KLHDC9 BCL6 MEIOSIN FREM3 DNAJC5G KIF5B SPATA19 TLR5 PTK2B KPTN HEPHL1 ZAR1L MAP4K4 ADCYAP1 PRLHR CRH LHX4 LDHC FOSB ARMC12 MTSS2 ZNF69 ZDHHC20 LBX2 HS6ST3 CTXN1 RPTN PCP2 LRRC10 IL3 TEX13B ACR FAM162A TMEM200A ID3 WDR31 GRIN2A SP140 ABCC12 TMPRSS5 SLC23A3 SLC26A3 ABCB11 RASSF10 MUC5B CALML3 CENPH LCN2 DUSP6 RPH3A TAFA3 TMEM130 GDF2 LAMB1 PRKAR1B WDR62 MAFF LZTS1 SCNN1G POGK MAGEC1 CD200R1 LHX3 KIF19 LCN15 TNN CEND1 LPIN3 ANXA3 C17orf67 ODF1 SLC25A2 OR1F1 COL12A1 CKMT1B KCNE2 RAD21L1 SDS SLC4A2 LRRC31 LCN1 LMAN1L BANP FGFBP2 ATG4C PDK4 CYP4B1 OPN3 SPDYE2 EFHD1 SOCS7 NRP1 KANK2 TMEM169 ANO3 MICALL2 BEX5 NAP1L2 S100A4 NRSN1 CXCR6 HTR3E VEGFC RMI2 SLC4A9 SPRED3 MAGEE1 ABCC2 NPNT TFPT TSACC TYR WARS1 CYP2B6 PNMA3 IL1R2 LOXHD1 TNFRSF6B TUBB3 PHF19 CLDN15 PRKCG ACTN3 ZNF441 MAP10 RNF128 MAMDC4 UBE2U TEKT2 STARD10 SLC22A10 KMO RGS4 VSNL1 CRYBA1 ODAD3 GADD45A KIF17 C8orf88 ZDHHC23 OVCH2 PTPN5 LDLRAP1 RBM48 RGL3 HIPK2 POTEA DGKB AZGP1 TBC1D3L ITK CLPSL2 CCR2 SPATC1 STYK1 TSPAN1 CHRNB4 MYO18A MMP10 BNIP5 HCRTR2 HP BEX2 SLN CRYAB ENC1 P2RX7 USP31 CARTPT SERF1A ZIC5 REXO5 TESPA1 SH2D3A PLCB1 LRCOL1 DRP2 MST1 KCNE5 TRPM8 OR2T10 RBMXL2 TEX19 DLK1 RAD54L SFTPA2 CLBA1 BHMT LMX1B OR10A2 SIGLEC8 HEY1 ITGA10 ZNF652 PLEKHA7 LDLRAD2 CCDC17 RND2 LYNX1 PDP1 NXPH2 SPAG17 ACP3 PFN2 SOHLH1 CCL27 FCRL4 ZNF98 SYT10 BOLA2 AOC1 GJC3 MDGA1 ELN PPFIBP2 ST6GALNAC1 WFIKKN1 ALG5 MYCBP INA SRPK3 SCUBE3 SOX30 LBH LENEP CNMD BMERB1 FBXO36 TRPA1 CDCA5 TLE2 RNF151 RWDD2B RSPO1 CYP2C8 ITGB8 SLC12A1 CCDC102A KIF11 SH2D6 MCHR1 OLAH IRAK2 SPACA6 EXOC3L4 SNCB ADIPOR2 TFCP2L1 PTPRQ C3orf62 CDH12 COL5A2 PLIN4 BMPER ZNF20 AKR1C2 DUSP4 ANKRD33 IQCF6 RHCE CEACAM6 TAFA4 VIP C11orf87 CATSPERH LLGL2 C2orf80 BHLHE40 ARHGAP36 NETO1 CT55 ATP1A3 SCN3B GUCY2F SAP25 FBN2 CABYR LMNTD1 ORC6 PIK3R5 GFI1 MGST2 NGFR COL6A6 MLANA DNM1 HAUS5 EID2B ANGPTL4 USP54 CTDSP2 MOB3B MGAM L1TD1 E2F3 CDH5 IP6K3 PTHLH SLURP1 ARL5C STON1 FAM81A FAM3D DCHS2 PAK6 RAD51AP1 SPEF1 EFCAB13 CSF3 TRH FSCN2 MAGEC3 LRTM2 AMACR TARBP1 MAS1 CACNA1F NAA11 LYZL4 DDX25 OSR2 NRIP2 TSSK3 BOLL LRRC56 CSF1 TCEAL6 MRGPRF CEP295NL TTC31 C17orf58 BFSP1 TECTA SMIM10L2A LTC4S GIP CLEC18B SPARCL1 CRYBB1 TASP1 RBMXL3 MYOT HSPB2 IL26 CLDN16 FITM1 PROC ADAM11 CFAP184 SOWAHB TAT DDX52 SNX10 SLC16A9 CCKBR ATP6V1E1 ALPL SEMA3G DNAH11 SCG3 DHRS2 PRMT8 KDM4D SORCS1 KLRC4-KLRK1 SIGLEC11 SLCO1C1 CPA5 MAEL ADGRG5 DSC1 KIAA1958 PCYOX1L CDKN2C PLSCR5 MYLK2 GNA14 IHO1 OR52H1 C1orf226 IER3 RLN1 SDR9C7 DCDC2 KCNK4 PRG4 SRRM5 CHRNA5 SMIM10L2B SV2B CYP2E1 ERBIN POU5F1B NCR3LG1 WNT9A KCNF1 ODAD2 FAM167B DEFA3 CCDC160 SLC22A9 RTL1 ZWINT CGN PACSIN1 CALY C20orf173 ANO2 ZACN MORN3 TGM1 CATSPERT CHRNB2 NTSR1 SLA2 TSPAN10 STX1B MTUS1 BEX4 MXI1 C10orf71 SLC6A9 CYP4F11 FAM222A CPNE6 NKX2-4 SLC16A6 GFRA4 KCNJ4 FAM174A ADAM21 LCNL1 DPP6 MEOX1 RFX8 BASP1 HSD17B13 FSCB GAST NAP1L5 LVRN KRTCAP3 TUBB1 NBPF14 DOC2A PTH2R TCEAL5 DOT1L CXCL10 FBXW7 HCN1 PHYHD1 SLFN5 REN EXTL1 SUN2 SLC30A2 CACNG3 OR7C1 DIRAS1 RELL2 ZNF90 CAPS MKNK2 AQP12A TAS1R3 PITX1 HTR6 CLEC2L CCER1 OPRL1 TFRC LIPJ CLSTN3 VGF GOT1 CCDC152 RAD52 CFAP69 CAP2 NAT16 SLC44A5 CLMN TNFRSF11A SFTPA1 ZNF596 ZGLP1 PRR15L ARRDC5 PSPN CACNG1 ATOH7 NOXA1 MYBPH SLC4A10 BCAT2 ALOX15B SHH TLCD1 CCK SPTSSB PLK2 LRRC73 STX1A BSPH1 ZNF692 PRELP TLR9 BMP1 ACSL1 SCN4A CHST6 HAPLN4 NKD1 FABP9 IL17RB EFHB KLHL14 TAL1 KCTD14 NPC1L1 H2BC15 REM2 ACOT12 SLC12A8 GABRG2 AGBL1 ADAMTS2 SLC1A2 SYT4 COL25A1 GPR3 TRIM50 TPBG DMC1 CCDC182 SNAP25 TOB2 PCP4 CDRT4 LGALS9B LHFPL7 DYNC1I1 RSPO4 LBP ELAVL4 MITF RENBP PLOD3 AURKA POLE2 HPRT1 TOP3B WNT10A NEK10 ZNRF4 TENM2 CCDC188 NLRP5 SLC35D4 AQP8 FAM47A PNMA5 SPRR2G ANKRD24 FBLN7 A2ML1 LRFN5 OR7A5 CDH23 ANKRD62 CDC7 HNF4A OVOL3 CLDN18 TEP1 SKOR1 DLGAP1 C11orf86 MCM7 FBXO32 CBR3 CALML4 CCDC154 SPDEF PLA2G4B F3 KCNS2 IGFN1 BDNF CBLL2 TFF3 JDP2 SLC35G6 CLDN34 SYNRG ATAD3C PRRG4 ZBED6 SLC18A3 SST PDYN ABCA13 EPHA5 ATP5MGL GLTP NPPC HGFAC SERPINA5 IL33 OTOG DKK4 POGLUT2 NCALD NOS2 FFAR4 ACCSL HIP1 RAD51AP2 DDIT4 PRKX RPRML STMN2 STAT4 KIAA1755 AHNAK2 GLT6D1 CABP1 C11orf16 ZNF683 WNT10B SERPINB8 SDSL ATPSCKMT PRSS8 NECTIN4 TINAG CTRB1 CLEC18A OIT3 MSH4 DUSP5 OGDHL OR13C9 SLC26A4 MUCL1 GTSF1 SPATA31H1 F7 ARHGAP11A JCHAIN H4C2 MAL2 SLCO2A1 ENTHD1 RAB3A C3orf80 DTD1 CXCR2 S100G CRYM NPTXR KLK14 PCSK1 COL26A1 IZUMO1 DSG3 PAPOLB ABHD1 SH2D5 TCAP RAMP2 H2AC17 CCNA2 ABCC11 SIRT7 TACR2 FOXR1 OLFM3 QPCT CHGB CTSG RESP18 HMGCS1 GDPD3 COL27A1 TUBA4A DOCK5 FAM177B CCHCR1 SVOP TNNI1 GYPC NIPAL2 AKR1C1 AARSD1 GABRR2 VIL1 IGF1 SLC7A2 SHOC1 GP5 IDH2 FLCN ZNF701 DYNLT5 SYP NPIPA3 TSPAN7 TXK SYT12 LYRM9 SAMHD1 PNKD TIGD3 STRA6 TSHR GPR132 KCNB2 ZMYND12 SCGB1C1 TUBB2B PEBP4 PCP4L1 GFRA3 SHOX2 SASS6 LOC105371932 TSNAX IL12RB2 MMP19 NT5C1B CARD14 MCHR2 APOBEC3H LDHAL6B EPS8L3 TLDC2 H2BC14 DNASE1 H2AC16 AGBL4 TRIM42 RAB17 BEX1 PROK2 CLDN7 RGS20 MALL SPINK2 CLDN4 CLSPN GLP2R LRIT1 FBXO43 IHH IFT140 SPATA46 KCNV1 HSPB3 GAD2 FIBP GULP1 ABRACL INHA RHEBL1 PLGLB1 DNAL4 AGTR1 HUNK ICAM5 RBP1 SLC39A11 MPO SLC25A48 CIP2A SPA17 SGO1 C11orf98 NPAS4 GNA15 TFEB GRM8 IL36R FZD9 MID1IP1 CPLX1 H2AB1 GRP CDC14C PRSS41 NLRP14 TBX5 SULT4A1 BEND5 TAMALIN MSC USP17L7 MATN3 RSAD2 STAT1 SLC39A2 SERHL2 OLFM4 CPT1B RTKN2 HIF3A NEFL TCIM RAPSN EOGT PNPLA3 GCNT4 PCDH8 ARAP1 FBXW10B NTSR2 TMC6 NUP210L PYROXD2 CPM UPK2 CCL26 IKZF2 OR2AG2 C1orf94 UHRF1 CDK5R2 POPDC1 UTF1 PTPRO H2AC14 POLE DNA2 AHSG DNAJB8 ENO2 GAP43 SLCO5A1 CHIT1 DSG1 CXCR1

Column: 13148_2020_916_MOESM7_ESM.xlsx-PSEN2-N_STRING_ouput-node1
Caption: genes as being clustered to well-defined key AD genes in a hierarchical fashion (Table S**6**)  Additional file 7: Table S6. ST6_STRING_output_interactions.xlsx
Genes (119): IL7R APP BMP2 HHIP CCKBR PRLR PLA2G1B LRP2 STAT5A SFTPA1 UNC5B NOS3 IRS1 DGKB ASPA TAS2R1 SH3GL2 PPP3CB TAC3 RPL4 SMAD3 IRS4 RPL17 TCP1 COL17A1 IL2RG CACNA2D1 COL2A1 BDNF WWTR1 FBXL19 PTGS2 RPL11 HFE COL14A1 PIK3R1 PDE1A FSHR RPL13A HBG2 GOT1 ACAN WNT7B IL10 UBE2E1 NFE2 SGMS2 PSEN1 EPHA4 WNT8A SPOCK3 FYN PLAU CD3E RPL5 NPPA SERPINF2 CCL28 B3GNT3 GSTO1 GRM1 ADCYAP1 VCAN SOX2 TF RPL23A CYP2C18 GCNT1 PGR EPHA6 TLE4 ADRA2B GART FAS EPN2 MAPT IGF2 CDKN2A NPW RPL13 CXCL8 TERT BACE1 QRFPR LMO7 ANGPT1 RPL3 GFRA3 HCAR3 PPEF1 SMC4 GSK3B MTHFD1L HNRNPK DAPK1 ADAMTSL3 HTR2A TBXAS1 RGS6 SARDH PLCB1 CLU PSEN2 CYP19A1 FZD5 CXCL10 GBP3 TUBA4A DYSF CCK RPLP0 C5AR1 TACR3 RPL9 BIN1 CATSPER1 CHRM1 GIPR IGF1

Column: 13148_2020_916_MOESM7_ESM.xlsx-PSEN2-N_STRING_ouput-node2
Caption: genes as being clustered to well-defined key AD genes in a hierarchical fashion (Table S**6**)  Additional file 7: Table S6. ST6_STRING_output_interactions.xlsx
Genes (116): EPHA4 FZD5 ESR1 GRM1 SFTPA2 PIK3R1 CLU TAS2R1 TRIM72 IL12A NPW HTR2A COL17A1 EPN2 ASS1 IL7R TF RPL4 NTRK2 RPL23A UNC5B MTHFD1L CD3E LRP2 PTGS2 SOSTDC1 RHO LIN28A NFE2 TLR2 COL8A1 ADCYAP1 FUT3 PTPN22 ASPA STAT5A NTN1 UBE2E1 TWIST1 WNT10A IGF1 CXCL10 CRP TERT MMP2 DMGDH CCL28 C5AR1 ADAMTS3 FBXL19 FYN RPL9 GLI1 CAPN3 P2RY10 ADRA2B PCBP2 CYP2C18 RPL5 PTPN3 SMAD3 CCK PIK3C2G PLPP2 NCSTN B3GNT3 RPLP0 IRF8 RAPSN CACNG1 GSTM5 RPL13A RPL3 WNT7B COL14A1 HSPA2 TNR RPS16 WWTR1 ADAM10 INHBA CYP4F2 GSK3B GRIN2B CYP26B1 TCP1 GUCY1B1 TACR3 CHRM1 GREM2 PPP1R3A TUBA4A SH3GL2 FSHR APP SERPINF2 MMRN1 NCAPD2 PTGES TAC3 INSL3 APOE GZMH PLA2G1B RPL13 UBE2F CXCL8 CCKBR BIN1 IRS1 TP63 PLCB1 IRS4 BACE1 HBE1 RPL11

Column: 13148_2020_916_MOESM7_ESM.xlsx-PSEN1-N_STRING_output-node1
Caption: genes as being clustered to well-defined key AD genes in a hierarchical fashion (Table S**6**)  Additional file 7: Table S6. ST6_STRING_output_interactions.xlsx
Genes (120): RGS6 IGF1 CACNA1F GSTO1 HTR2A HBG2 SULT1A1 CD3E WWTR1 MUC19 ADH1B NFE2 SMC4 DGKB SH2D1A EPHA4 CHRM1 RPL13 HHIP TCP1 ADCYAP1 VCAN NOS2 IL10 MTHFD1L STAT5A RPL11 SYCE1 GBP3 EPHA6 B3GNT3 TAC3 ADAMTSL3 HCAR2 BDNF SYCE3 RPL3 CDKN2A PPP3CB CCL28 PGR PLA2G1B MYOD1 GSK3B MAPT IRS4 NPW PSEN1 PIK3AP1 RPL5 LMO7 TUBA4A CXCL10 GCNT1 PTK2B SARDH IRS1 QRFPR INSL3 ACAN RPLP0 ANGPT1 TF SH3GL2 COL2A1 CATSPER1 GFRA3 CYP19A1 SERPINF2 DAPK1 TNNT1 CTSW CCKBR TERT GOT1 TLE4 PPEF1 PLAU P2RY14 SMAD3 IRAK3 PLCB1 APP PSEN2 C3AR1 FZD5 LRP2 CLU RPL17 NPPA RPL23A RPL13A IL12A FAS NOS3 BACE1 CXCL8 RUNX3 ALOX12B PRLR F3 GABRQ FYN SHANK2 HFE PAX7 RPL9 PIK3R1 COL14A1 TACR3 GRM1 GART EPN2 BIN1 CYP2C19 CLEC7A PTGS2 RPL4 UNC5B IGF2

Column: 13148_2020_916_MOESM7_ESM.xlsx-PSEN1-N_STRING_output-node2
Caption: genes as being clustered to well-defined key AD genes in a hierarchical fashion (Table S**6**)  Additional file 7: Table S6. ST6_STRING_output_interactions.xlsx
Genes (109): SYCE1 TF APOE TACR3 IRS4 IL12RB2 ASS1 IL1RN SERPINF2 SMAD3 TLR2 CLU HSPA2 MYOG PTK2B PTGS2 CXCL10 CRP TNNI3 WNT7B TCP1 IRF8 PIK3R1 TERT COL14A1 PIK3C2G C3AR1 B3GNT3 SEMA3A TWIST1 BIN1 RPL11 IL12A ESR1 DMGDH TNR GALNT6 FCGR2A ADH1B APP SLAMF6 PLA2G1B CACNA2D1 UNC5B CCKBR RPL4 RPL3 NCSTN PPP1R3A MMRN1 GRIN2B EPN2 COL8A1 PROK1 RPS16 WWTR1 CTSW RPL13A NCAPD2 RAPSN GABRA6 HTR2A NTN1 NFE2 FUT3 HBE1 TAC3 SH3GL2 CXCL8 GLI1 RHO ALOX12B NPW GSK3B INSL3 EPHA4 CHRM1 PTPN3 FYN LRP2 PLCB1 P2RY14 PTPN22 PTGES GSTM5 GSTO1 FBXL19 GCNT1 TP63 RPL23A IL13 RPLP0 IGF1 BACE1 ADAM10 CCL28 IRS1 MYOD1 RPL5 MTHFD1L RPL13 RPL9 ADAMTS3 STAT5A CYP4F2 NTRK2 GRM1 CRH TUBA4A

Column: 13148_2020_916_MOESM7_ESM.xlsx-APOE4-N_STRING_output-node1
Caption: genes as being clustered to well-defined key AD genes in a hierarchical fashion (Table S**6**)  Additional file 7: Table S6. ST6_STRING_output_interactions.xlsx
Genes (121): CXCL8 PSEN2 RPL34 CTSW FAS PNOC IGF1 WWTR1 CXCL10 CENPF IL10 HCAR3 MLKL ALOX15B IRAK3 GINS1 ZWINT PAX7 HSPA6 DYSF CACNA2D1 CYP2C19 CDCA5 BIN1 SARDH RPL23A SH2D1A CDKN2A PPP3CB H2BC18 CXCR2 SPC24 PLD1 RXFP1 FYN PCBP2 HNRNPK CARNMT1 CACNA1F HTR2A GCNT1 CHRM1 GINS4 CD2 BMP2 TNFSF14 H2AC20 LRP2 C5AR1 HTR1D RPL3 TERT IRS4 NOS3 SERPINF2 GBP3 IGF2 ADCYAP1 EPN2 PLA2G1B EIF4A1 SGMS2 SMC4 CLU ADAMTSL3 COL24A1 RPL4 COL14A1 ACAN GIPR PTAFR AKR1C1 TACR3 NTRK2 H4C5 PSEN1 SKA3 GCGR CNDP1 MYOD1 P2RY14 RPL13 COL2A1 GPR4 H2AC11 BDNF BACE1 ADRA2B RPL11 TPX2 PTGDR2 CDC20 EPHA4 SPOCK3 DAPK1 NEK2 C3AR1 RUNX3 RPL13A CLDN7 H2BC11 HBG2 IRS1 CDKN3 DDIT4 SMAD3 PTGS2 CRH H2AC6 NCSTN MTHFD1L GAB2 TAC3 LMO7 APP MAD2L1 STAT5A NFE2 FZD5 PGR BUB1B

Column: 13148_2020_916_MOESM7_ESM.xlsx-APOE4-N_STRING_output-node2
Caption: genes as being clustered to well-defined key AD genes in a hierarchical fashion (Table S**6**)  Additional file 7: Table S6. ST6_STRING_output_interactions.xlsx
Genes (117): RAPSN MTHFD1L SGO1 PCBP2 IRS4 BUB1B CYP2C19 H2BC11 ANGPT2 NTN1 TLL1 CYP4F2 RIPK3 SEMA3A COL24A1 GINS2 IL10RA ADRA2B RPS16 CLU WNT7B CHRM1 H2AC11 SOSTDC1 PTGDR2 IRS1 P2RY14 PNOC NGFR PLPP2 RPL13A TNFRSF6B MMP2 CLDN11 TRIP13 SERPINF2 UPB1 BACE1 TAC3 CAPN3 IRAK2 IRF8 CCL2 NTRK2 TACR3 CACNA2D1 NCAPD2 H2AC20 BIN1 COL8A1 CDC20 RBP2 RPL4 MYOG H2BC5 SMAD3 RPL3 HTR2A GINS1 PLA2G1B RXFP1 IGF1 ADAMTS3 APP MAD2L1 PLK4 SKA3 GRIN2B CDCA5 TPX2 CXCL10 TERT SLAMF6 SMC4 GALNT6 FYN CXCL8 ADCYAP1 MYOD1 NFE2 ESR1 RPL13 C5AR1 GPR4 STAT5A NMU PTGS2 CTSW RPL11 TP63 RAMP2 CNDP1 LRP2 ADAM10 CENPF C3AR1 TWIST1 ZWINT CD48 CRH DMGDH APOE NCSTN EIF4A1 CXCR2 RPL34 H2AC6 GSTO1 GCGR HSPA8 HTR1D EPHA4 COL14A1 PTAFR PKD2L1 GREM2 HBE1

Column: 13148_2020_916_MOESM8_ESM.xlsx-Function_group-Unnamed_2; 13148_2020_916_MOESM8_ESM.xlsx-Pubmed_search-elements
Caption: cortex to verify the methylation sites we identified [58]. Our results showed that 65/114 (5**7**)  Additional file 8: Table S7. ST7_validated_genes_function_annotation.xlsx
Genes (117): ASS1 DGKB TNFRSF6B RAPSN COL24A1 SKA3 WWTR1 IRAK3 PLA2G1B CAPN3 CACNG1 ADRA2B GRM1 SARDH LMO7 FSHR STAT5A PDE1A SOSTDC1 CCKBR CATSPER1 TNFSF14 CDKN3 TRIM72 RUNX3 CACNA2D1 ADCYAP1 CD3E PGR EPHA6 LRP2 GFRA3 TPX2 NOS2 PTGES HTR1D VCAN TLE4 ACAN TNR TWIST1 RXFP1 GBP3 CYP4F2 TLR2 CYP26B1 HBE1 CLEC7A ADAMTS3 HCAR2 GREM2 IGF2 SLAMF6 PRLR TUBA4A PCBP2 TNNT1 MLKL CCK WNT10A IL10RA RIPK3 HBG2 UNC5B C5AR1 CRP SYCE1 MUC19 BDNF HTR2A TACR3 EPN2 WNT7B TLL1 H2BC18 ANGPT1 SPOCK3 COL2A1 PIK3C2G TNNI3 WNT8A PLCB1 GLI1 CLDN7 TERT CXCR2 CYP2C19 H2BC5 UBE2E1 SH3GL2 CHRM1 IRF8 COL14A1 GZMH COL8A1 ASPA SULT1A1 PNOC PROK1 GCNT1 NPW HSPA6 PKD2L1 CDCA5 RHO IL12A INSL3 H2BC11 NMU HHIP DMGDH GALNT6 ANGPT2 MMP2 CLDN11 QRFPR PTK2B
